Paper: PMC8186900
Gene lists read by software from the paper's tables and supplementary files (Rummagene). Names were converted to human gene symbols, whatever the organism studied; row order is not kept.

Column: elife-67481-supp12.docx-0-Gene
Caption: a customized capture panel of 104 targeted genes, which included 81 known CHD genes (**Supplementary file 12**)  Known CHD genes included in targeted sequencing panel
Genes (78): ACTC1 ACVR1 ACVR2B ALDH2 ANKRD1 ATRX BCOR BRAF CFC1 CHD7 CITED2 CREBBP CRELD1 CRIPTO CSDE1 EHMT1 ELN EVC EVC2 FBN1 FLNA FOXC1 FOXH1 FOXL2 G6PC3 GATA4 GATA6 GDF1 GJA1 GPC3 HAND2 HEY2 HOXA1 HRAS IRX4 JAG1 KMT2D KRAS LBR LEFTY2 MAP2K1 MAP2K2 MGP MID1 MYH11 MYH6 MYH7 NF1 NKX2-5 NKX2-6 NODAL NOTCH1 NOTCH2 NPHP3 NRAS NSD1 PDGFRA PTPN11 RAF1 RAI1 RBM10 ROR2 SALL4 SH3PXD2B SHOC2 SMAD6 SOS1 STRA6 TAB2 TBX1 TBX20 TBX3 TBX5 TFAP2B VEGFA ZEB2 ZFPM2 ZIC3

Column: elife-67481-supp8.xlsx-Sheet1-Gene_refGene
Caption: of rare SORBS2 damaging variants in CHD patients spread throughout the gene (Figure 4C, **Supplementary file 8**)  CHD patients with rare SORBS2 variants
Genes (18): ALDH1A2 CHD7 COL2A1 ELN EVC EVC2 GJA5 KMT2D MED13L MYH6 NKX2-5 NPHP3 PTPN11 RAI1 ROR2 SMAD6 SORBS2 ZEB2

Column: elife-67481-supp8.xlsx-Sheet2-Gene_refGene
Caption: of rare SORBS2 damaging variants in CHD patients spread throughout the gene (Figure 4C, **Supplementary file 8**)  CHD patients with rare SORBS2 variants
Genes (17): ALDH1A2 CHD7 COL2A1 ELN EVC EVC2 GJA5 KMT2D MED13L MYH6 NKX2-5 NPHP3 PTPN11 RAI1 ROR2 SMAD6 ZEB2

Column: elife-67481-supp1.xlsx-down_regulated_genes-name
Caption: out 160 down-regulated and 104 up-regulated genes for gene ontology (GO) analysis (Figure 1I, **Supplementary file 1**)  Down-regulated genes in SORBS2-knockdown D5 cells for GO analysis
Genes (122): ABCC9 ADCY8 ADGRG5 ADM2 AKR1C2 AKR1C3 ALDH1A3 ANK1 AOX1 ARHGAP40 ATP8B4 BARX1 BSPRY C10orf71 CCDC81 CCM2L CD40 CDH1 CFAP96 CHRNA4 CLDN11 CLIC6 CXCL5 CYP1B1 DIO2 DMBX1 ENC1 EPHB1 ERBB3 ETV4 ETV5 EYA1 FGF18 FGF8 FHDC1 FOXC2 FOXF1 FOXI2 FOXL1 FRMPD2 FZD5 GABBR2 GJA5 GPR137B GRIP2 GRM4 GSC GUCY1A2 HES4 HEYL HHEX HHIP HSPA12A ICAM1 IL17RD INPP5D KCNAB1 KCND2 KCNK17 KCNV1 KLKB1 LAMC2 LHX6 LIPG LOC102724197 LOX MACC1 MAP3K5 MASP1 MLXIPL MNX1 MOXD1 NIBAN1 NKD2 NMNAT2 NOG NR0B1 NRARP NRXN3 NXPH3 OLFM1 OTOGL PAPPA PAQR5 PDE4C PKD1L1 PLPPR1 PODN PRAC1 PRDM1 PTCHD4 RAPGEF5 RIMKLA RIPPLY3 RTN4RL1 SAMD3 SBK2 SHH SHISA6 SIX3 SLC7A14 SLCO4A1 SOWAHB SOX2 SOX21 SOX9 SPATA16 SPOCK3 SPP1 STUM SULF1 SYNPO TBXT TEX15 TFF3 TSPEAR TTC6 TTLL6 TUNAR VAT1L WSCD1 ZIC3

Column: elife-67481-supp10.docx-0-Gene
Caption: (Takara; RR430A) in the Applied Biosystems 7900 Real-Time PCR System. Primers are listed in **Supplementary file 10**  Primers for qPCR
Genes (28): BMP4 FGF18 FGF8 FOXF1 FZD5 GLI1 HAND1 HCN4 HEY1 HEYL ID2 ISL1 MEF2C MESP1 MSX1 MYH6 MYH7 MYL12B NANOG NRARP POU5F1 PTCH1 SMAD3 SOX2 TBX1 TBX5 TBXT TNNT2

Column: elife-67481-supp2.xlsx-up_regulated_genes-name
Caption: To understand how SORBS**2**  Up-regulated genes in SORBS2-knockdown D5 cells for GO analysis
Genes (88): ADAMTS14 ALOX15 AQP1 ARAP2 ARHGAP36 ARHGDIB ARID3C ARID5B ATP10D BNC2 C16orf54 C5orf63 CD83 CNKSR2 CNTN1 CNTN6 COL12A1 COL3A1 COL6A3 CSRP1 CXCL8 DCLK2 DDR2 DPEP1 DRD2 ENTPD3 ETS1 FSTL4 GALNT14 GARIN1A GDAP1L1 GPR155 GPRIN3 GRIK1 HOXA1 HOXB5 HOXB6 ISLR ITGA11 LAMC3 LAMP5 LHX2 LRRN3 LUM MAB21L2 MAMDC2 MARCHF3 MCHR1 MT1E MT1X MT2A MXRA5 NODAL NPAP1 NPY1R OSBPL10 PAG1 PCARE PCDH20 PCDHAC2 PDE3A PGM5 PIP5K1B PITX3 PKHD1L1 PLSCR5 PROCR PRPH PRRT4 PRRX1 RELN RIPOR3 RSPO1 RSPO4 SERPINE1 SGPP2 SHANK1 SLC15A2 SLC18A3 SLC30A1 SLC6A2 STRC TBX4 TCEAL5 TOX TRPM5 UBA7 UPK3B

Column: elife-67481-supp7.docx-0-Gene
Caption: with at least two rare damaging variants (n = 57) were included for analysis (**Supplementary file 7**)  Carriers of rare damaging variants in CHD and normal controls
Genes (57): ACVR1 ALDH1A2 ANKRD1 CALR CHD7 COL2A1 CREBBP DLL1 EFNB2 EHMT1 ELN EVC EVC2 F7 FBN1 FOXH1 GATA4 JAG1 JAK2 KCNH2 KMT2D LBR LEFTY2 MED13L MYH11 MYH6 MYH7 NF1 NFATC1 NKX2-6 NODAL NOS3 NOTCH1 NOTCH2 NPHP3 NSD1 PDGFRA PDLIM3 PTCH1 PTPN11 RAF1 RAI1 ROR2 SALL4 SH3PXD2B SLC2A10 SMAD6 SORBS2 STRA6 TAB2 TBX1 TBX20 TBX3 TBX5 VEGFA ZEB2 ZFPM2

Column: elife-67481-supp13.docx-0-Supplementary_file_13_Candidate_CHD_genes_included_in_targeted_sequencing_panel
Caption: Sequences are provided in**Supplementary file 13**  Candidate CHD genes included in targeted sequencing panel
Genes (22): CALR CNN1 CRK DLL1 EFNB2 EPOR ETS1 F7 FLI1 GJA5 HEY1 JAK2 KCNH2 MYCN NFATC1 NOS3 PDLIM3 PTCH1 QKI RPS6KA2 SHH SORBS2
